Paper: PMC11697055
Source: Rummagene, which extracts columns of genes from supplementary tables. Genes are given as human symbols even where the study used another organism, and not in the table's order.

Column: mmc1.docx-2-Primer
Genes (16): ACTB, AREG, BAX, CXCL10, CXCL3, EREG, IL6, ITPR3, MICU1, MMP14, MMP3, MT-ND1, MT-ND2, STING1, TBK1, VDAC1
